Paper: PMC10083368 (part 5 of 6)
Source: Rummagene, which extracts columns of genes from supplementary tables. Genes are given as human symbols even where the study used another organism, and not in the table's order.

Column: Table_5.xlsx-Sheet_1-Gene_name
Caption: of MPA patients. A total of 2,326 DEGs were detected ( Figure 3A ; **Supplementary Table 5**)  Differentially expressed genes resulted from the comparison of the whole blood transcriptome of patients with MPA versus healthy individuals  Click here for additional data file
Genes (2019): ABCA5, ABCA7, ABCB4, ABCC4, ABCC6, ABCD1, ABCD3, ABCE1, ABHD10, ABHD16A, ABHD18, ABHD4, ABI2, ABLIM1, ABLIM3, ABO, ACAA1, ACADSB, ACBD3, ACOT9, ACSL6, ACSS2, ACTR3B, ACTR6, ACVR1, ACVR2A, ACVR2B, ACYP1, ADAM22, ADAM23, ADAMTSL4, ADAR, ADARB1, ADAT2, ADCY4, ADGRD1, ADGRE3, ADGRE5, ADNP, ADTRP, AEBP1, AEBP2, AFAP1, AFF3, AGL, AGRN, AHNAK, AHR, AIM2, AK3, AK6, AKAP1, AKAP11, AKAP12, AKAP19, AKAP7, AKT3, ALCAM, ALDH18A1, ALDH3B1, ALDH5A1, ALDOA, ALG12, ALG13, ALKBH8, ALOX15, ALOX5, ALPK1, ALS2, AMIGO2, AMMECR1, AMOT, ANGPT1, ANK3, ANKEF1, ANKRA2, ANKRD12, ANKRD13C, ANKRD22, ANKRD26, ANKRD44, ANKRD49, ANKRD50, ANO10, ANO6, ANP32B, ANP32E, AP5B1, APC2, APCDD1, APIP, APLF, APOBEC3A, APOL1, APOL2, APOL4, APP, AQP3, ARB2A, ARF6, ARHGAP12, ARHGAP18, ARHGAP21, ARHGAP27, ARHGAP32, ARHGAP45, ARHGAP6, ARHGEF12, ARID5B, ARL1, ARL13B, ARL14EP, ARMC1, ARMCX4, ARMCX5, ARPIN, ARRDC4, ARSA, ARSG, ARSK, ASF1A, ASL, ASNSD1, ASPRV1, ATAD1, ATAD2B, ATF1, ATF3, ATG14, ATG16L2, ATG2A, ATG4C, ATG7, ATG9A, ATL2, ATM, ATMIN, ATP13A3, ATP5MG, ATP5MJ, ATP5PF, ATP5PO, ATP6V0C, ATPSCKMT, ATRX, AXIN2, B4GALNT4, B4GAT1, BACE2, BACH2, BAG3, BAG4, BAIAP3, BAK1, BANK1, BATF2, BBOF1, BCL11A, BCL11B, BCL2, BCL7A, BCLAF1, BCOR, BDP1, BEND2, BEND5, BEST1, BET1, BEX2, BEX3, BEX4, BHLHE40, BHLHE41, BICD1, BICRA, BIN3, BIRC3, BIVM, BLOC1S5, BLOC1S6, BMI1, BMP6, BOD1, BORCS7, BPTF, BRD1, BRF2, BRI3BP, BRWD1, BSCL2, BTD, BTF3, BTF3L4, BTN3A1, BTNL3, BTNL9, C10orf88, C11orf58, C11orf68, C14orf132, C14orf93, C1QB, C1QC, C4orf46, C5AR2, C5orf22, C5orf24, C6orf120, C6orf47, C9orf40, CA13, CA2, CABIN1, CABLES2, CACNB4, CADM4, CALD1, CALHM6, CAMK4, CAMKK2, CAMSAP2, CANT1, CANX, CARF, CARMIL1, CARS2, CASD1, CASP1, CASP4, CASP8AP2, CATSPERG, CAVIN2, CCAR1, CCDC112, CCDC120, CCDC14, CCDC149, CCDC17, CCDC186, CCDC30, CCDC43, CCDC66, CCDC82, CCDC88A, CCDC9, CCDC91, CCDC97, CCNA1, CCNC, CCNG1, CCNG2, CCSAP, CD200, CD200R1, CD226, CD28, CD300A, CD300H, CD300LD, CD3G, CD53, CD59, CD82, CDC14A, CDC14B, CDC27, CDC37L1, CDC42SE1, CDC42SE2, CDH23, CDH4, CDK4, CDK8, CDKN2AIP, CDKN2B, CDKN2C, CDV3, CEACAM1, CEACAM3, CEBPZOS, CELSR1, CEP120, CEP128, CEP152, CEP20, CEP290, CEP57, CEP57L1, CEP68, CEP70, CEP72, CEP85L, CERCAM, CERKL, CETN3, CFAP36, CFAP44, CFAP92, CFAP97, CGGBP1, CHD6, CHD9, CHI3L1, CHKA, CHML, CHST15, CHST7, CHTF8, CIAO2A, CILK1, CIMAP1B, CISD2, CKAP2, CLC, CLCN7, CLEC1B, CLEC2B, CLEC4A, CLN3, CLN6, CLNS1A, CLSTN1, CLTCL1, CMAS, CMPK1, CMPK2, CMTR1, CNKSR2, CNN2, CNOT6, CNP, CNR2, CNST, CNTNAP2, COBLL1, COL18A1, COL4A3, COL6A3, COMMD3, COMMD6, CORO1A, COX6C, COX7A2L, COX7B, CPAP, CPOX, CPPED1, CPQ, CPSF6, CPT1B, CR2, CRACDL, CRBN, CREB1, CREBL2, CREBZF, CRIM1, CRK, CRLS1, CSF3R, CSPP1, CSRNP1, CTDSPL2, CTNNAL1, CTTN, CUBN, CUEDC1, CUL5, CXCL10, CXCL16, CXCL5, CXCL8, CXCR1, CXXC5, CYP1B1, CYP2D6, CYP4V2, CYREN, CYTH4, DAAM1, DACT1, DALRD3, DARS1, DBF4, DBF4B, DBI, DCAF16, DCAF17, DCTN1, DCUN1D4, DDHD2, DDI2, DDX39B, DDX42, DDX60, DEDD2, DEF8, DENND11, DENND3, DENND4A, DENND5B, DGAT1, DGAT2, DGCR2, DGKE, DGLUCY, DHFR2, DHRS12, DHRS13, DHRS9, DHX16, DHX34, DHX58, DIMT1, DIP2C, DIPK2A, DIS3, DLAT, DLEC1, DLG1, DNAAF10, DNAAF11, DNAAF2, DNAAF5, DNAH1, DNAH17, DNAJB5, DNAJC10, DNAJC16, DNAJC19, DNAJC2, DNAJC25, DNAJC27, DNAL1, DNASE1L1, DNM1L, DNM2, DOCK7, DOCK9, DORIP1, DPEP2, DPF2, DPH5, DPP4, DPY19L1, DPY19L4, DR1, DRC8, DRG2, DRICH1, DTD2, DUSP16, DYNC2I1, DYNLT2, DYNLT3, DYRK2, DYSF, DZIP3, EBAG9, EBF1, EDAR, EDC4, EDEM3, EEA1, EEF1AKMT2, EEF1B2, EEF1E1, EFCAB12, EGLN2, EHBP1, EID3, EIF1AX, EIF2AK2, EIF3J, EIF3L, EIF4A2, EIF5B, ELOVL7, EML6, ENOPH1, ENTPD2, EOGT, EP400, EPHA4, EPHB4, EPSTI1, ERCC4, ERCC6L2, ERCC8, ERGIC1, ERMP1, ESCO1, ESF1, ESPL1, ESRRA, ETAA1, ETS1, ETV6, ETV7, EXOC3L1, EXOC7, EXOSC6, EXTL3, EZH1, F12, F13A1, FAABTP, FAAP24, FADD, FAM110B, FAM117B, FAM120C, FAM133B, FAM153A, FAM168A, FAM169A, FAM171A1, FAM174A, FAM20A, FAM20B, FAM216A, FAM3C, FAM43A, FAM53C, FANCA, FANCF, FASTKD1, FBXL17, FBXL3, FBXO48, FBXO6, FCGR1A, FCGR2B, FCGR2C, FCGR3A, FCGR3B, FCRL1, FCRL2, FEM1B, FES, FFAR2, FGD3, FGFBP3, FGFR1OP2, FHIP1B, FHL1, FIGNL1, FKBP15, FKTN, FLNB, FNBP1L, FNBP4, FOLR3, FOXJ3, FOXO1, FPR1, FRA10AC1, FRAT1, FRS2, FRS3, FSTL1, FUBP3, GAB2, GABARAP, GABPA, GABPB1, GABPB2, GALM, GALNT11, GALNT12, GAN, GAPDH, GAR1, GAS7, GATA2, GATA3, GATD3, GATM, GBA1, GBA2, GBP1, GBP2, GBP4, GBP5, GCC2, GCFC2, GCLC, GCNT2, GCNT4, GCSAM, GEMIN6, GFPT1, GGCT, GGPS1, GGT1, GGTA1, GHRL, GINS2, GLA, GLCE, GLI1, GLT1D1, GMIP, GNAL, GNAZ, GNB5, GNG11, GNL3, GOLGA4, GOLM2, GON7, GOPC, GORAB, GP1BA, GP6, GPA33, GPAM, GPATCH11, GPATCH2, GPR108, GPR171, GPR174, GPR82, GPRASP1, GPRC5C, GPX3, GRAMD1A, GRAMD1B, GRAP2, GRIN3A, GRN, GRPEL2, GTF2A1, GTF3C4, GTPBP1, GTPBP10, GTPBP3, GUCY1B1, GXYLT1, H2BC12, H4C8, HACE1, HAL, HAUS3, HAUS4, HAUS6, HCAR3, HCFC1, HDAC2, HDAC5, HDIP1, HELZ2, HEMGN, HERC2, HERC5, HERC6, HES1, HEY1, HFE, HGS, HIGD1A, HIVEP2, HK3, HLA-B, HLA-C, HLA-E, HLA-F, HLTF, HMGB1, HMGN1, HMGN2, HMGN3, HMGN5, HNRNPA1L2, HNRNPD, HNRNPDL, HNRNPH1, HOMER2, HOOK1, HOOK3, HOXB2, HPF1, HPGD, HRH4, HS1BP3, HSDL1, HSF2, HSH2D, HSPA6, HTATSF1, HTRA2, HYCC1, ICAM2, ICAM3, ICE2, IER3IP1, IFI16, IFI30, IFI35, IFI44, IFI44L, IFI6, IFIH1, IFIT1, IFIT3, IFITM1, IFNLR1, IFT25, IFT38, IFT54, IFT57, IFT74, IFT80, IGIP, IKBKG, IKZF2, IKZF5, IL12RB1, IL1RN, IL24, IL27, IL33R, IL5RA, IL7R, IMMP1L, IMMP2L, IMPDH1, ING2, ING5, INIP, INKA2, INO80D, INPP4B, INPP5D, INPP5F, IPMK, IPO11, IQCE, IRAG1, IRF1, IRF2BP2, IRF4, IRF7, IRF9, ISCA1, ITGA3, ITGA5, ITGA6, ITGB1, ITGB3, ITGB3BP, ITGB5, ITPK1, ITPR1, ITPRIP, JAM3, JAZF1, JMY, JRKL, KALRN, KANK1, KANTR, KAT5, KAT6B, KATNIP, KBTBD4, KBTBD8, KCNAB2, KCNB1, KCND1, KCNJ15, KCNN4, KCNQ1, KCTD3, KDM4C, KIAA0319L, KIAA0513, KIAA0586, KICS2, KIF16B, KIF2A, KIF5C, KIR2DL3, KIR2DL4, KIR2DS4, KIR3DL1, KIR3DL2, KLF12, KLF3, KLHDC8B, KLHL15, KLHL21, KLHL28, KLHL5, KLRB1, KMT2A, KMT2C, KPNA5, KRCC1, KRIT1, KRR1, L3MBTL3, LAMA5, LAMC1, LAMP3, LANCL3, LAP3, LARGE2, LARP4, LAT2, LATS1, LCN8, LCORL, LDLRAD4, LEF1, LEMD3, LEPR, LGALS9, LGMN, LIG4, LILRA1, LILRA2, LILRA6, LILRB3, LIME1, LIMK1, LIMK2, LIMS1, LIN37, LIN54, LINGO3, LIPM, LIPN, LLPH, LMBR1L, LMLN, LMO7, LMTK1, LNX2, LPAR1, LPAR2, LRATD2, LRBA, LRCH4, LRIG1, LRIG2, LRP10, LRP3, LRPPRC, LRRC25, LRRC58, LRRC61, LRRC75A, LRRC8C, LRRK1, LRTOMT, LRWD1, LSM12, LSM14A, LSM3, LSM5, LSM8, LSR, LTBP1, LTV1, LUZP1, LY6G5B, LYPLAL1, LYRM2, LYRM7, LYZ, MACROD2, MAD2L1, MAF, MAGEE1, MAGEF1, MAGEH1, MALT1, MAN1A2, MAN1C1, MAN2B1, MANBAL, MAP1A, MAP1LC3B2, MAP1S, MAP3K11, MAP3K21, MAP3K3, MAP3K7CL, MAP4K3, MAP4K5, MAPDA, MAPK8IP3, MAPK9, MAPKAPK3, MAPKAPK5, MARK4, MARS2, MAST3, MAST4, MATCAP1, MAU2, MBLAC2, MBNL1, MBNL2, MBOAT7, MBTD1, MCEE, MCF2L, MCUR1, MDFIC, MDGA1, MDK, MDN1, MED10, MED21, MED25, MED31, MED4, MEF2C, MEFV, MEGF6, MEIS1, MEMO1, MEST, METTL16, MFAP3L, MFHAS1, MFSD6, MGA, MGAT1, MGAT3, MGAT4A, MGLL, MGRN1, MIB1, MICOS10, MICU1, MIDEAS, MIER3, MIGA1, MILR1, MINDY1, MITF, MIX23, MKKS, MKNK2, MLH3, MLKL, MLLT10, MLLT3, MLX, MMD, MMP28, MMRN1, MNMIP1, MOB1B, MOB3B, MOB3C, MOB4, MORC4, MOSMO, MOV10, MPHOSPH10, MPP7, MPPE1, MPZL1, MRFAP1L1, MRPL32, MRPL42, MRPL50, MRPL53, MRPS18A, MRTFB, MS4A1, MS4A2, MSANTD3, MSI2, MTAP, MTCH1, MTCL2, MTERF1, MTG2, MTHFD2L, MTMR14, MTR, MTRES1, MTRFR, MTX1, MTX2, MTX3, MUL1, MVP, MX1, MX2, MYBPH, MYC, MYEF2, MYLK, MYO15B, MYO1F, MYO7B, MYO9A, MYOM1, N4BP2, N4BP2L1, N4BP3, NAA16, NADK, NADSYN1, NAE1, NAGK, NAP1L1, NAP1L2, NAP1L3, NAPA, NAPEPLD, NBEAL2, NBPF11, NBPF15, NCBP2, NCDN, NCKAP1, NDC1, NDE1, NDOR1, NDST1, NDUFA5, NDUFAF2, NDUFB1, NDUFC2, NEFL, NEIL2, NEK1, NELL2, NF1, NFAM1, NFKB2, NFXL1, NFYB, NID1, NIPA1, NKAPD1, NKD1, NKRF, NLRC3, NLRC5, NLRP6, NLRX1, NMD3, NMT2, NOAZFP, NOC3L, NOD1, NOG, NOL11, NOL9, NOM1, NOP58, NPC2, NPIPB3, NPR2, NR1D2, NR1H2, NR2C1, NR3C1, NR3C2, NRDC, NREP, NSA2, NSFL1C, NSMCE2, NSMCE3, NSRP1, NT5E, NTNG2, NUAK2, NUB1, NUBP1, NUBPL, NUCB1, NUCKS1, NUDCD2, NUDT15, NUDT19, NUDT21, NUP35, NUS1, NXPE3, OAS1, OAS2, OAS3, OASL, OBI1, ODC1, ODF2L, ODR4, OLIG1, OPA1, OPRL1, OPTN, ORAI2, ORMDL1, OS9, OSBPL10, OSBPL8, OSGEPL1, OTOF, OTUD1, OXNAD1, P2RY10, PABIR2, PABPC3, PACRGL, PACS1, PAIP2B, PAK1, PALLD, PANK3, PAQR4, PARP10, PARP12, PARP14, PARP9, PATJ, PAWR, PAX5, PAXBP1, PAXIP1, PBRM1, PCBP3, PCDH9, PCIF1, PCMTD1, PCMTD2, PCNP, PCSK6, PDCD10, PDCD1LG2, PDE1B, PDE2A, PDE4D, PDE4DIP, PDE5A, PDE7A, PDGFC, PDIK1L, PDK3, PDK4, PDLIM1, PDP2, PDS5A, PDS5B, PDSS2, PEAK3, PEAR1, PER3, PEX1, PEX11G, PFDN4, PFDN5, PFKFB4, PGBD2, PGM2L1, PGRMC1, PGS1, PHF10, PHF11, PHF24, PHF5A, PHIP, PHKA2, PHLDA1, PHTF2, PHYKPL, PIGB, PIGW, PIK3C2B, PIK3R1, PIK3R5, PILRA, PIN4, PISD, PKIA, PKIG, PLA2G12A, PLAG1, PLAUR, PLBD1, PLCB1, PLCE1, PLCL1, PLD4, PLEKHA1, PLEKHA7, PLEKHG1, PLEKHG3, PLEKHG5, PLEKHM1, PLEKHM2, PLIN3, PLK3, PLPPR2, PLSCR1, PLXNA2, PLXNA3, PLXNB1, PM20D2, PMEPA1, PML, PNMA1, PNRC2, POC1A, POC1B, PODXL, POLB, POLR1F, POLR2H, POLR2K, POLR2M, PPARA, PPBP, PPIB, PPIG, PPL, PPM1A, PPM1F, PPM1L, PPM1M, PPP1CB, PPP1R11, PPP1R14A, PPP1R18, PPP1R2, PPP3CB, PPP4R2, PPP4R3B, PREPL, PRKACB, PRKAG2, PRKAR1A, PRKAR1B, PRKAR2B, PRKCA, PRKCI, PRKCZ, PRKD2, PRKX, PRMT2IP, PRMT5, PRNP, PROS1, PROSER1, PRP4K, PRPF38B, PRPF39, PRR12, PRR29, PRR33, PRRC1, PRRT1, PRSS33, PSD4, PSIP1, PSKH1, PSMC1, PSMG1, PTAFR, PTBP2, PTCH1, PTER, PTGDR2, PTGS1, PTGS2, PTK2, PTMA, PTP4A2, PTPN13, PTPN2, PTPN6, PTPRK, PUM1, PUM2, PUM3, PURA, PUS7L, PWWP2A, PYROXD1, QSOX1, QSOX2, QTGAL, RAB11FIP2, RAB1B, RAB24, RAB28, RAB2B, RAB30, RAB35, RAB39B, RAB3D, RAB43, RAB4A, RAB4B, RAB6A, RAB6B, RAB8A, RABGGTB, RAD1, RAD17, RADX, RAF1, RALA, RALGAPA1, RANBP2, RAP1GAP, RAP2B, RAPGEF3, RAPGEF6, RASGRF2, RASGRP1, RASGRP4, RBAK, RBBP6, RBCK1, RBIS, RBL1, RBM26, RBM27, RBPMS2, RCAN3, RCCD1, RCN1, RCN2, RCOR3, RDH11, REC8, RECK, RELT, RETREG1, REXO2, RFK, RFX2, RFX7, RFXAP, RGCC, RGL2, RGL3, RGMB, RGS10, RHBDF2, RHNO1, RHOBTB1, RHOU, RIC8A, RIDA, RIGI, RIN3, RIPK3, RMI2, RNASEK, RNF11, RNF122, RNF123, RNF168, RNF185, RNF208, RNF213, RNF31, RORA, RPAP2, RPGRIP1, RPL11, RPL21, RPL22, RPL22L1, RPL23, RPL26, RPL31, RPL34, RPL35A, RPL37, RPL41, RPL6, RPL7, RPL9, RPS24, RPS25, RPS27L, RPS3A, RPS6KA1, RPS7, RRAGB, RRP15, RRS1, RSAD2, RSF1, RSL24D1, RSPH9, RTF2, RTKN2, RTP4, RUBCN, RUFY2, RUNX1, RUNX2, RWDD1, RWDD3, RXRB, RYK, S1PR1, SACS, SALL2, SAMD9L, SAMTOR, SAPCD2, SATB1, SAV1, SBDS, SBNO2, SCAI, SCAP, SCIMP, SCML1, SCO2, SCOC, SDC3, SDK2, SDR42E1, SEC11C, SEC14L5, SEC23IP, SEC62, SEC63, SECISBP2L, SECTM1, SELL, SELPLG, SEM1, SEMA7A, SERPINA1, SERPING1, SESN1, SESN3, SETBP1, SETDB2, SFRP2, SGCB, SGK3, SGPP1, SH2D1A, SH2D3C, SH3BGRL2, SH3BP2, SH3YL1, SHISA5, SHLD2, SIAE, SIAH1, SIGLEC1, SIGLEC7, SIGLEC8, SIMC1, SIPA1L1, SIRPB1, SIRPB2, SIRT1, SKIL, SLAIN2, SLAMF8, SLC10A7, SLC12A7, SLC12A9, SLC15A3, SLC16A1, SLC16A3, SLC16A5, SLC16A7, SLC18B1, SLC19A1, SLC19A2, SLC24A3, SLC24A4, SLC25A28, SLC25A29, SLC25A36, SLC25A40, SLC2A11, SLC30A4, SLC30A9, SLC31A1, SLC31A2, SLC33A1, SLC35D1, SLC38A1, SLC38A6, SLC39A10, SLC39A14, SLC39A8, SLC3A2, SLC43A2, SLC44A2, SLC45A4, SLC49A3, SLC4A10, SLC4A2, SLC4A7, SLC5A3, SLC5A9, SLC67A1, SLC68A1, SLC6A12, SLC7A1, SLC7A7, SLC9A6, SLC9A7, SLC9A8, SLIRP, SLTM, SMAD5, SMAP2, SMC5, SMCO4, SMG5, SMIM10L1, SMIM13, SMIM15, SMPD3, SMPDL3B, SMS, SMTNL1, SNCA, SNN, SNRNP48, SNRPD1, SNRPF, SNX11, SNX18, SNX24, SNX25, SNX32, SNX9, SOCS1, SOCS6, SOFU1, SOX4, SP110, SP140, SPAG1, SPAG16, SPART, SPATS2L, SPIB, SPIN3, SPIN4, SPNS3, SPRYD3, SPRYD7, SPTBN1, SPX, SQSTM1, SREK1, SREK1IP1, SRGAP2, SRGAP3, SRP9, SRSF10, SRSF11, SRSF2, SRSF7, SRSF8, SS18, ST13, ST6GAL1, ST6GALNAC2, STARD3, STAT1, STAT2, STIMATE-MUSTN1, STK40, STOML1, STRADA, STRBP, STX2, STXBP4, STYX, SUB1, SUN1, SUOX, SVIP, SWAP70, SYCP2, SYNCRIP, SYNJ2BP, SYNM, SYNPO, SYP, SYT2, SYTL3, SYVN1, SZT2, TADA1, TAF13, TAF1D, TAF3, TAF4, TAF4B, TAF9B, TAGLN, TAGLN2, TAP1, TAP2, TAPBPL, TARS3, TASOR, TATDN1, TBC1D2, TBC1D2B, TBC1D4, TBC1D9, TBCA, TBCEL, TBKBP1, TBL1XR1, TBXAS1, TC2N, TCEA1, TCEAL8, TCF4, TCF7, TCIRG1, TCTA, TCTN2, TDG, TEC, TEKTIP1, TENT4B, TEPSIN, TERF2IP, TEX30, TFIP11, THAP12, THAP2, THAP5, THEMIS2, THNSL1, THOC2, THUMPD1, TIAM1, TIMCC, TIMM8A, TK1, TKT, TKTL1, TLK1, TLR10, TLR2, TLR9, TM9SF3, TMA16, TMED1, TMEM106B, TMEM121B, TMEM128, TMEM140, TMEM156, TMEM168, TMEM170B, TMEM179B, TMEM184B, TMEM209, TMEM220, TMEM234, TMEM245, TMEM25, TMEM263, TMEM267, TMEM272, TMEM63C, TMEM80, TMEM87B, TMLHE, TMT1B, TMTC2, TMTC3, TMUB2, TNFAIP6, TNFAIP8, TNFRSF10C, TNFRSF1A, TNFRSF1B, TNFRSF21, TNFSF10, TNFSF13, TNFSF14, TNPO1, TNRC6A, TNRC6C, TOB2, TOGARAM2, TOMM5, TOMM7, TOMM70, TOP2B, TOR1B, TOR4A, TP53I11, TPCN2, TPD52, TPP2, TPRKB, TPT1, TRABD2A, TRAF5, TRAF7, TRAFD1, TRAK2, TRANK1, TRAPPC14, TRAPPC3, TREM1, TREML2, TRIB3, TRIM2, TRIM21, TRIM22, TRIM24, TRIM25, TRIM27, TRIM3, TRIM37, TRIM5, TRIM59, TRIM69, TRIOBP, TRIP10, TRMT11, TRMT13, TROAP, TRPC4AP, TRPM7, TRPV4, TRUB1, TSC22D2, TSEN15, TSGA10, TSHZ2, TSLIG1, TSN, TSPAN3, TSPAN31, TSPYL1, TSPYL2, TTC19, TTC3, TTC32, TTC33, TTC39B, TTC39C, TTC7B, TTI2, TTL, TTLL3, TUBA1B, TUBE1, TUBGCP6, TULP4, TWSG1, TXNDC12, TXNDC16, TXNDC9, TYMP, TYW3, UBC, UBE2G2, UBE2L6, UBE2O, UBE2V2, UBE3A, UBL3, UBP1, UBQLNL, UBTD2, UBXN2A, UCP2, UFM1, UNC119, UNC13D, UNC93B1, UPF1, UPF3A, UPF3B, UQCC6, UQCRB, URI1, USB1, USF3, USP12, USP18, USP27X, USP4, USP45, USP47, USP53, UST, UTP15, UXS1, VAMP1, VAMP4, VASN, VEZT, VIPAS39, VMA21, VPS13A, VPS13C, VPS36, VPS39, VRK3, VSIG1, VSIR, WARS1, WAS, WBP1, WDFY2, WDR27, WDR43, WDR5B, WDR75, WDR89, WDTC1, WNK1, WNT4, WNT7A, WRNIP1, WWP1, XAF1, XKR8, XPA, XPO4, XPO6, XPOT, XRCC3, XRCC4, XRRA1, YAE1, YAF2, YBX1, YIPF3, YLPM1, YTHDC2, YY1, ZBED5, ZBED8L, ZBP1, ZBTB1, ZBTB10, ZBTB14, ZBTB18, ZBTB24, ZBTB25, ZBTB33, ZBTB35, ZBTB41, ZBTB44, ZBTB47, ZBTB7B, ZC2HC1A, ZC3H12A, ZC3H13, ZC3H6, ZC3H8, ZCCHC10, ZCCHC14, ZCCHC18, ZCCHC2, ZCCHC4, ZCRB1, ZDBF2, ZDHHC11B, ZDHHC18, ZDHHC21, ZDHHC23, ZDHHC3, ZEB1, ZFAND1, ZFHX3, ZFP1, ZFP14, ZFP28, ZFP30, ZFP36L1, ZFP57, ZFP62, ZFPL1, ZFTA, ZFYVE27, ZGPAT, ZGRF1, ZKSCAN8, ZMAT1, ZMAT3, ZMYM6, ZMYND11, ZMYND15, ZNF10, ZNF100, ZNF107, ZNF12, ZNF121, ZNF138, ZNF146, ZNF18, ZNF181, ZNF213, ZNF217, ZNF22, ZNF225, ZNF234, ZNF236, ZNF24, ZNF248, ZNF253, ZNF254, ZNF256, ZNF26, ZNF260, ZNF264, ZNF268, ZNF277, ZNF280C, ZNF280D, ZNF283, ZNF292, ZNF318, ZNF326, ZNF329, ZNF331, ZNF33B, ZNF347, ZNF354B, ZNF354C, ZNF37A, ZNF382, ZNF395, ZNF420, ZNF430, ZNF431, ZNF432, ZNF441, ZNF449, ZNF461, ZNF470, ZNF480, ZNF485, ZNF486, ZNF493, ZNF502, ZNF507, ZNF514, ZNF529, ZNF532, ZNF546, ZNF548, ZNF550, ZNF551, ZNF555, ZNF559, ZNF566, ZNF568, ZNF569, ZNF570, ZNF571, ZNF583, ZNF594, ZNF597, ZNF605, ZNF614, ZNF615, ZNF621, ZNF624, ZNF626, ZNF638, ZNF639, ZNF644, ZNF646, ZNF664, ZNF668, ZNF674, ZNF675, ZNF680, ZNF681, ZNF682, ZNF687, ZNF708, ZNF714, ZNF721, ZNF736, ZNF738, ZNF749, ZNF75A, ZNF761, ZNF780B, ZNF793, ZNF827, ZNF829, ZNF83, ZNF830, ZNF84, ZNF85, ZNF880, ZNF891, ZNF91, ZNF92, ZNFX1, ZNHIT6, ZSCAN12, ZSCAN29, ZSWIM7, ZSWIM8, ZXDB
